Paper: PMC8956592 (part 1 of 2)
Source: Rummagene, which extracts columns of genes from supplementary tables. Genes are given as human symbols even where the study used another organism, and not in the table's order.

Column: 41525_2022_290_MOESM3_ESM.xlsx-Sheet1-Risk_Gene_HGNC
Caption: analysis of common, rare, and gene expression variation (Fig. 1; Methods; and Supplementary Data 1)**2**  Supplementary Data 2
Genes (56): C4B, CA14, CACNA1B, CACNA1C, CACNA1E, CACNA1H, CACNA1I, CACNA1S, CACNA2D1, CACNA2D2, CACNA2D3, CACNA2D4, CACNB2, CACNB4, CD19, CHRM4, CHRNA3, CHRNB4, COMT, COXFA4L2, CYP17A1, CYP2D6, DPP4, DRD2, ESR1, F2R, FGFR2, FYN, GABBR2, GABRB3, GRIA1, GRIA4, GRIK1, GRIN1, GRIN2A, GRIN2B, GSK3B, HCN1, HTR2B, KCNB1, KCNG2, KCNQ1, KCNQ5, KCNV1, LAMA4, MET, NDUFA13, NDUFA2, NDUFA6, NDUFAF2, PDGFRA, RXRG, RYR3, SLC22A11, TEK, TYR

Column: 41525_2022_290_MOESM2_ESM.xlsx-All_data-HGNC
Caption: were associated with schizophrenia by analysis of common, rare, and gene expression variation (Fig. **1**)  Supplementary Data 1
Genes (743): ABCB9, ABLIM1, ACD, ACO2, ACP6, ACTR1A, ACTR5, ACY1, ADAMTSL3, ADCY1, ADD2, ADGRL2, ADIPOR2, AIFM3, AK9, AKAP10, AKAP11, AKAP6, AKAP9, AKT3, ALDH1L2, ALDOA, ALMS1, AMBRA1, ANAPC7, ANK2, ANKK1, ANKRD44, ANKRD63, ANKS1B, ANP32E, AP3B2, APBB3, APH1A, APP, ARFGEF3, ARL3, ARL6IP4, ARPC3, ARVCF, AS3MT, ASPHD1, ATP1B1, ATP2A1, ATP2A2, ATP5F1A, ATP5MJ, ATP5MK, ATP9A, ATPAF2, ATXN2L, ATXN7, BAG4, BAG5, BAIAP2, BCL11B, BCL9, BDH1, BDH2, BNIP3L, BOLL, BORCS7, BRD2, BRINP2, BTBD18, BTG1, C11orf87, C12orf42, C16orf54, C16orf86, C1orf54, C22orf39, C2orf69, C3orf49, C4B, C6orf118, CA14, CA8, CACNA1B, CACNA1C, CACNA1E, CACNA1H, CACNA1I, CACNA1S, CACNA2D1, CACNA2D2, CACNA2D3, CACNA2D4, CACNB2, CACNB4, CALN1, CAMK2A, CAMK2B, CBR3, CCDC39, CCDC90B, CCT7, CD14, CD19, CD46, CDC25C, CDC45, CDH11, CDIP1, CDIPT, CDK2AP1, CDSN, CENPE, CENPM, CENPT, CEP170, CEP19, CHADL, CHD1L, CHRFAM7A, CHRM4, CHRNA3, CHRNA5, CHRNA7, CHRNB4, CHST8, CIART, CILP2, CISD2, CKB, CLASP1, CLCN3, CLDN5, CLP1, CLTCL1, CLU, CNKSR2, CNNM2, CNOT1, CNTN4, COA8, COMT, COP1, COQ10B, CORO7, COXFA4L2, CPEB1, CPNE7, CR1L, CRIPT, CRKL, CSDC2, CSMD1, CTNNA1, CTNND1, CTNND2, CTRL, CUBN, CUL3, CXXC5, CYFIP1, CYFIP2, CYP17A1, CYP26B1, CYP2D6, DCLK3, DDHD2, DDX28, DGCR2, DGCR6L, DGCR8, DGKI, DGKZ, DHX35, DLG1, DLG2, DLGAP1, DLGAP2, DMD, DMTF1, DNAJA3, DNAJC19, DND1, DOC2A, DOCK3, DPEP2, DPEP3, DPH1, DPP4, DPYD, DRC3, DRD2, DRG2, DTNB, DUS2, DVL1, DYNLT2B, ECM1, EDC4, EFHD1, EGR1, EHHADH, ELAPOR2, ELOVL7, EMB, EMX1, ENDOG, ENKD1, EP300, EPHX2, EPS8, ERCC4, ERCC8, ERGIC3, ERI1, ESAM, ESR1, ESRP2, ESS2, ETF1, EYS, F2R, FAM53C, FAN1, FANCL, FBXL15, FBXO45, FCER1A, FES, FGFR2, FIMP1, FLRT2, FMO5, FOXN2, FOXO3, FRY, FTCDNL1, FURIN, FUT9, FXR1, FYN, GABBR2, GABRB3, GALNT10, GAPDH, GATAD2A, GDPD3, GFOD2, GFRA3, GID4, GIGYF2, GIT1, GJA5, GJA8, GLDN, GLT8D1, GLUD1, GLYCTK, GNB1L, GNB2, GNL3, GOLGA6L4, GOT2, GPD1L, GPHRB, GPM6A, GRAMD1B, GRAP, GRIA1, GRIA4, GRID1, GRID2, GRIK1, GRIN1, GRIN2A, GRIN2B, GRM3, GRM8, GSC2, GSDME, GSK3B, GSTO1, GSTO2, GTF2H4, HACE1, HAPLN4, HCN1, HECTD4, HECW1, HIRA, HIRIP3, HIVEP2, HLA-DMB, HOMER2, HPF1, HSPA8, HSPA9, HSPD1, HSPE1, HTR2B, HUWE1, HYAL3, HYKK, IGF2, IGSF22, IGSF9B, IK, IMMP2L, INA, INO80E, IQSEC2, IREB2, ITIH1, ITIH3, ITIH4, JARID2, JMJD1C, KCNB1, KCNG2, KCNJ13, KCNQ1, KCNQ5, KCNV1, KCTD13, KDM3B, KDM4A, KIAA1549L, KIF18A, KLC1, KLF13, KLHL22, KMT2E, KMT5A, KYNU, L1CAM, L3MBTL2, LAMA4, LAT, LCAT, LETM2, LIN28B, LIN7C, LPAR2, LRP1, LRRFIP2, LRRIQ3, LRRK2, LRRN3, LSM1, LUZP2, LZTR1, MAD1L1, MADD, MAGI2, MAIP1, MAN2A1, MAN2A2, MAP1B, MAP7D1, MAPK1, MAPK3, MAPT, MARK3, MARS2, MATN1, MAU2, MAZ, MBP, MCHR1, MDK, ME1, MED15, MED19, MED8, MEF2C, MELTF, MET, MGLL, MLH1, MMP16, MPDZ, MPHOSPH9, MRAP2, MRPL40, MRPS21, MRTFB, MSANTD2, MSI2, MSL2, MSRA, MTHFR, MTMR10, MTMR7, MTRFR, MUC6, MUCL3, MUSTN1, MVP, MYCBP2, MYO15A, MYO1A, MYO5A, MYO6, NAB2, NAGA, NBEA, NBPF10, NBPF11, NCAN, NCBP2, NCK1, NDRG4, NDUFA13, NDUFA2, NDUFA6, NDUFAF2, NEDD4, NEDD4L, NEK1, NEK4, NEMP1, NFATC2IP, NFATC3, NGEF, NIPAL3, NISCH, NLGN4X, NLRC5, NMB, NME5, NMNAT2, NMRAL1, NMUR2, NOS1, NOSIP, NOVA1, NPAS3, NRBF2, NRGN, NRN1L, NRROS, NRXN1, NRXN3, NSD3, NSUN6, NT5C2, NT5DC2, NUTF2, NXPH4, OGFOD2, OTOL1, OTUD7A, OTUD7B, P2RX6, PAGR1, PAK2, PAK6, PARD6A, PBRM1, PBX1, PBX4, PCCB, PCDHA1, PCDHA10, PCDHA13, PCDHA2, PCDHA3, PCDHA4, PCDHA5, PCDHA7, PCDHA8, PCDHAC2, PCDHB3, PCGF6, PCNX1, PCYT1A, PDCD11, PDGFRA, PDS5B, PHC2, PHETA2, PHF21A, PHF3, PHF7, PI4KA, PIAS2, PIGX, PIGZ, PIK3C2B, PITPNM2, PJA1, PLA2G15, PLCB2, PLCH2, PLCL1, PLCL2, PLEKHO1, PLXNA4, PODXL, POLG, POLL, POLR3H, PPM1M, PPP1R13B, PPP1R16B, PPP1R3A, PPP2R2A, PPP2R3A, PPP2R3C, PPP4C, PRDX1, PRDX2, PRKAB2, PRKD1, PRMT7, PRORP, PRPF3, PRR12, PRRG2, PRRT2, PSKH1, PSMA4, PSMB10, PSMD6, PSPC1, PTGIS, PTK2B, PTN, PTP4A1, PTPRF, PTPRU, PUS7, QPRT, R3HDM2, RAB22A, RABEP2, RAI1, RALGAPB, RANBP1, RANBP10, RANGAP1, RAPGEF2, RASAL2, RASSF1, RBKS, RCN3, REEP2, RERE, REXO1, RFTN2, RGS6, RILPL2, RIMBP3, RIMS1, RLBP1, RNASEH2C, RNF112, RNF168, RPH3A, RPRD2, RPS19BP1, RRAS, RTL10, RTN1, RTN4R, RXRG, RYR3, SAMTOR, SATB2, SBNO1, SCAF1, SCARF2, SDCCAG8, SELENOH, SEMA3E, SEMA4C, SENP5, SEPTIN10, SEPTIN3, SEPTIN5, SEPTIN7, SERPIND1, SERPING1, SEZ6L2, SF3B1, SFMBT1, SFXN2, SGSM2, SH2B1, SHANK1, SHANK2, SHISA8, SHKBP1, SHMT2, SIPA1L1, SLC12A4, SLC22A11, SLC22A5, SLC25A1, SLC25A3, SLC32A1, SLC35G2, SLC38A7, SLC39A8, SLC45A1, SLC4A10, SLC51A, SLC7A4, SLC7A6, SLC7A6OS, SLC9B1, SMCO1, SMDT1, SMG6, SNAP23, SNAP29, SNAP91, SNORC, SNTB1, SNTB2, SNX19, SPA17, SPATA2L, SPATA31D1, SPATS2L, SPCS1, SPECC1, SPN, SPNS1, SRA1, SREBF1, SREBF2, SRGAP3, SRPK2, SRR, SRRM4, ST3GAL3, ST8SIA3, STAB1, STAC3, STAG1, STAT6, STIMATE, STOX2, STX1A, STXBP1, SUCLA2, SUGP1, SULF2, SYNGAP1, SYNJ1, SYT1, SYT6, SZT2, TAC3, TACR3, TAF13, TAF5, TANC1, TANC2, TANGO2, TAOK2, TBC1D5, TBX1, TBX6, TCF20, TCF4, TDRD9, TEK, TEP1, TFRC, THAP11, THAP7, THOC7, TLCD3B, TLE1, TLE3, TLN2, TM4SF19, TM6SF2, TMCO6, TMEM219, TMEM81, TMTC1, TMX2, TNFRSF13C, TOM1L2, TRANK1, TRIM8, TRMT2A, TRMT61A, TRPM1, TSNARE1, TSNAXIP1, TSR1, TSSK2, TSSK6, TTC14, TUFM, TXNRD2, TYR, TYW5, UBXN7, UFD1, UFL1, UNC80, UQCC5, UTRN, VAMP7, VARS2, VPS13C, VPS37A, VPS45, VRK2, VSIG2, WASF1, WBP1L, WBP2NL, WDR53, WDR55, WDR73, WDR82, XPNPEP3, XRCC3, YPEL3, YPEL4, YWHAE, YWHAZ, ZC3H12B, ZC3H7B, ZDHHC19, ZDHHC2, ZDHHC5, ZDHHC8, ZFYVE21, ZKSCAN3, ZMAT2, ZNF408, ZNF536, ZNF600, ZNF74, ZNF804A, ZNF860, ZSCAN2, ZSCAN23, ZSCAN26, ZSCAN31, ZSWIM6

Column: 41525_2022_290_MOESM2_ESM.xlsx-All_data-Unnamed_6
Caption: were associated with schizophrenia by analysis of common, rare, and gene expression variation (Fig. **1**)  Supplementary Data 1
Genes (742): ABCB9, ABLIM1, ACD, ACO2, ACP6, ACTR1A, ACTR5, ACY1, ADAMTSL3, ADCY1, ADD2, ADGRL1, ADGRL2, ADIPOR2, AIFM3, AK9, AKAP10, AKAP11, AKAP6, AKAP9, AKT3, ALDH1L2, ALDOA, ALMS1, AMBRA1, ANAPC7, ANK2, ANKK1, ANKRD44, ANKRD63, ANKS1B, ANP32E, AP3B2, APBB3, APH1A, APP, ARFGEF3, ARL3, ARL6IP4, ARPC3, ARVCF, AS3MT, ASPHD1, ATP1B1, ATP2A1, ATP2A2, ATP5F1A, ATP5MJ, ATP5MK, ATP9A, ATPAF2, ATXN2L, ATXN7, BAG4, BAG5, BAIAP2, BCL11B, BCL9, BDH1, BDH2, BNIP3L, BOLL, BORCS7, BRD2, BRINP2, BTBD18, BTG1, C11orf87, C12orf42, C16orf54, C16orf86, C1orf54, C22orf39, C2orf69, C3orf49, C4A, C6orf118, CA14, CA8, CACNA1B, CACNA1C, CACNA1E, CACNA1H, CACNA1I, CACNA1S, CACNA2D1, CACNA2D2, CACNA2D3, CACNA2D4, CACNB2, CACNB4, CALN1, CAMK2A, CAMK2B, CBR3, CCDC39, CCDC90B, CCT7, CD14, CD19, CD46, CDC25C, CDC45, CDH11, CDIP1, CDIPT, CDK2AP1, CDSN, CENPE, CENPM, CENPT, CEP170, CEP19, CHADL, CHD1L, CHRFAM7A, CHRM4, CHRNA3, CHRNA5, CHRNA7, CHRNB4, CHST8, CIART, CILP2, CISD2, CKB, CLASP1, CLCN3, CLDN5, CLP1, CLTCL1, CLU, CNKSR2, CNNM2, CNOT1, CNTN4, COA8, COMT, COP1, COQ10B, CORO7, COXFA4L2, CPEB1, CPNE7, CR1L, CRIPT, CRKL, CSDC2, CSMD1, CTNNA1, CTNND1, CTNND2, CTRL, CUBN, CUL3, CXXC5, CYFIP1, CYFIP2, CYP17A1, CYP26B1, CYP2D6, DCLK3, DDHD2, DDX28, DGCR2, DGCR6L, DGCR8, DGKI, DGKZ, DHX35, DLG1, DLG2, DLGAP1, DLGAP2, DMD, DMTF1, DNAJA3, DNAJC19, DND1, DOC2A, DOCK3, DPEP2, DPEP3, DPH1, DPP4, DPYD, DRC3, DRD2, DRG2, DTNB, DUS2, DVL1, DYNLT2B, ECM1, EDC4, EFHD1, EGR1, EHHADH, ELAPOR2, ELOVL7, EMB, EMX1, ENDOG, ENKD1, EP300, EPHX2, EPS8, ERCC4, ERCC8, ERGIC3, ERI1, ESAM, ESR1, ESRP2, ESS2, ETF1, EYS, F2R, FAM53C, FAN1, FANCL, FBXL15, FBXO45, FCER1A, FES, FGFR2, FIMP1, FLRT2, FMO5, FOXN2, FOXO3, FRY, FTCDNL1, FURIN, FUT9, FXR1, FYN, GABBR2, GABRB3, GALNT10, GAPDH, GATAD2A, GDPD3, GFOD2, GFRA3, GID4, GIGYF2, GIT1, GJA5, GJA8, GLDN, GLT8D1, GLUD1, GLYCTK, GNB1L, GNB2, GNL3, GOLGA6L4, GOT2, GPD1L, GPHRB, GPM6A, GRAMD1B, GRAP, GRIA1, GRIA4, GRID1, GRID2, GRIK1, GRIN1, GRIN2A, GRIN2B, GRM3, GRM8, GSC2, GSDME, GSK3B, GSTO1, GSTO2, GTF2H4, HACE1, HAPLN4, HCN1, HECTD4, HECW1, HIRA, HIRIP3, HIVEP2, HLA-DMB, HOMER2, HPF1, HSPA8, HSPA9, HSPD1, HSPE1, HTR2B, HUWE1, HYAL3, HYKK, IGF2, IGSF22, IGSF9B, IK, IMMP2L, INA, INO80E, IQSEC2, IREB2, ITIH1, ITIH3, ITIH4, JARID2, JMJD1C, KCNB1, KCNG2, KCNJ13, KCNQ1, KCNQ5, KCNV1, KCTD13, KDM3B, KDM4A, KIAA1549L, KIF18A, KLC1, KLF13, KLHL22, KMT2E, KMT5A, KYNU, L1CAM, L3MBTL2, LAMA4, LAT, LCAT, LETM2, LIN28B, LIN7C, LPAR2, LRP1, LRRFIP2, LRRIQ3, LRRK2, LRRN3, LSM1, LUZP2, LZTR1, MAD1L1, MADD, MAGI2, MAN2A1, MAN2A2, MAP1B, MAP7D1, MAPK1, MAPK3, MAPT, MARK3, MARS2, MATN1, MAU2, MAZ, MBP, MCHR1, MDK, ME1, MED15, MED19, MED8, MEF2C, MELTF, MET, MGLL, MLH1, MMP16, MPDZ, MPHOSPH9, MRAP2, MRPL40, MRPS21, MRTFB, MSANTD2, MSI2, MSL2, MSRA, MTHFR, MTMR10, MTMR7, MTRFR, MUC6, MUCL3, MUSTN1, MVP, MYCBP2, MYO15A, MYO1A, MYO5A, MYO6, NAB2, NAGA, NBEA, NBPF10, NBPF11, NCAN, NCBP2, NCK1, NDRG4, NDUFA13, NDUFA2, NDUFA6, NDUFAF2, NEDD4, NEDD4L, NEK1, NEK4, NEMP1, NFATC2IP, NFATC3, NGEF, NIPAL3, NISCH, NLGN4X, NLRC5, NMB, NME5, NMNAT2, NMRAL1, NMUR2, NOS1, NOSIP, NOVA1, NPAS3, NRBF2, NRGN, NRN1L, NRROS, NRXN1, NRXN3, NSD3, NSUN6, NT5C2, NT5DC2, NUTF2, NXPH4, OGFOD2, OTOL1, OTUD7A, OTUD7B, P2RX6, PAGR1, PAK2, PAK6, PARD6A, PBRM1, PBX1, PBX4, PCCB, PCDHA1, PCDHA10, PCDHA13, PCDHA2, PCDHA3, PCDHA4, PCDHA5, PCDHA7, PCDHA8, PCDHAC2, PCDHB3, PCGF6, PCNX1, PCYT1A, PDCD11, PDGFRA, PDS5B, PHC2, PHETA2, PHF21A, PHF3, PHF7, PI4KA, PIAS2, PIGX, PIGZ, PIK3C2B, PITPNM2, PJA1, PLA2G15, PLCB2, PLCH2, PLCL1, PLCL2, PLEKHO1, PLXNA4, PODXL, POLG, POLL, POLR3H, PPM1M, PPP1R13B, PPP1R16B, PPP1R3A, PPP2R2A, PPP2R3A, PPP2R3C, PPP4C, PRDX1, PRDX2, PRKAB2, PRKD1, PRMT7, PRORP, PRPF3, PRR12, PRRG2, PRRT2, PSKH1, PSMA4, PSMB10, PSMD6, PSPC1, PTGIS, PTK2B, PTN, PTP4A1, PTPRF, PTPRU, PUS7, QPRT, R3HDM2, RAB22A, RABEP2, RAI1, RALGAPB, RANBP1, RANBP10, RANGAP1, RAPGEF2, RASAL2, RASSF1, RBKS, RCN3, REEP2, RERE, REXO1, RFTN2, RGS6, RILPL2, RIMBP3, RIMS1, RLBP1, RNASEH2C, RNF112, RNF168, RPH3A, RPRD2, RPS19BP1, RRAS, RTL10, RTN1, RTN4R, RXRG, RYR3, SAMTOR, SATB2, SBNO1, SCAF1, SCARF2, SDCCAG8, SELENOH, SEMA3E, SEMA4C, SENP5, SEPTIN10, SEPTIN3, SEPTIN5, SEPTIN7, SERPIND1, SERPING1, SEZ6L2, SF3B1, SFMBT1, SFXN2, SGSM2, SH2B1, SHANK1, SHANK2, SHISA8, SHKBP1, SHMT2, SIPA1L1, SLC12A4, SLC22A11, SLC22A5, SLC25A1, SLC25A3, SLC32A1, SLC35G2, SLC38A7, SLC39A8, SLC45A1, SLC4A10, SLC51A, SLC7A4, SLC7A6, SLC7A6OS, SMCO1, SMDT1, SMG6, SNAP23, SNAP29, SNAP91, SNORC, SNTB1, SNTB2, SNX19, SPA17, SPATA2L, SPATA31D1, SPATS2L, SPCS1, SPECC1, SPN, SPNS1, SRA1, SREBF1, SREBF2, SRGAP3, SRPK2, SRR, SRRM4, ST3GAL3, ST8SIA3, STAB1, STAC3, STAG1, STAT6, STIMATE, STOX2, STX1A, STXBP1, SUCLA2, SUGP1, SULF2, SYNGAP1, SYNJ1, SYT1, SYT6, SZT2, TAC3, TACR3, TAF13, TAF5, TANC1, TANC2, TANGO2, TAOK2, TBC1D5, TBX1, TBX6, TCF20, TCF4, TDRD9, TEK, TEP1, TFRC, THAP11, THAP7, THOC7, TLCD3B, TLE1, TLE3, TLN2, TM4SF19, TM6SF2, TMCO6, TMEM219, TMEM81, TMTC1, TMX2, TNFRSF13C, TOM1L2, TRANK1, TRIM8, TRMT2A, TRMT61A, TRPM1, TSNARE1, TSNAXIP1, TSR1, TSSK2, TSSK6, TTC14, TUFM, TXNRD2, TYR, TYW5, UBXN7, UFD1, UFL1, UNC80, UQCC5, UTRN, VAMP7, VARS2, VPS13C, VPS37A, VPS45, VRK2, VSIG2, WASF1, WBP1L, WBP2NL, WDR53, WDR55, WDR73, WDR82, XPNPEP3, XRCC3, YPEL3, YPEL4, YWHAE, YWHAZ, ZC3H12B, ZC3H7B, ZDHHC19, ZDHHC2, ZDHHC5, ZDHHC8, ZFYVE21, ZKSCAN3, ZMAT2, ZNF408, ZNF536, ZNF600, ZNF74, ZNF804A, ZNF860, ZSCAN2, ZSCAN23, ZSCAN26, ZSCAN31, ZSWIM6

Column: 41525_2022_290_MOESM2_ESM.xlsx-All_data-Unnamed_22
Caption: were associated with schizophrenia by analysis of common, rare, and gene expression variation (Fig. **1**)  Supplementary Data 1
Genes (409): ABCB9, ACD, ACY1, ADCY1, ADD2, ADIPOR2, AIFM3, AKAP6, AKAP9, AKT3, ALDOA, ALMS1, ANK2, ANKK1, AP3B2, APBB3, APH1A, ARL3, ARPC3, AS3MT, ATL3, ATP5MK, ATP9A, BAAT, BAG4, BAG5, BCL9, BDH1, BDH2, BOLL, BRD2, BTG1, C6orf118, CALN1, CBR3, CD14, CD19, CDC45, CDH11, CDIP1, CDIPT, CDSN, CENPE, CENPM, CENPT, CEP19, CHADL, CHD1L, CHST8, CIART, CILP2, CISD2, CLCN3, CLP1, CNNM2, CNOT1, CNTN4, COA8, COMT, COP1, CORO7, CPEB1, CPNE7, CR1L, CRIPT, CRKL, CSDC2, CSMD1, CTRL, CUBN, CUL3, CXXC5, DCLK3, DDHD2, DDX28, DGCR8, DGKI, DGKZ, DHX35, DLG1, DLG2, DMD, DMTF1, DNAJC19, DND1, DOC2A, DOCK3, DPEP2, DPEP3, DPH1, DPP4, DPYD, DRC3, DRD2, DRG2, DTNB, DUS2, DVL1, ECM1, EDC4, EFHD1, EGR1, EMB, EMX1, ENKD1, EP300, EPS8, ERCC4, ERCC8, ERI1, ESAM, ESR1, ESRP2, ESS2, EYS, FAN1, FANCL, FES, FGFR2, FLRT2, FMO5, FOXN2, FOXO3, FRY, FTCDNL1, FURIN, FUT9, FXR1, FYN, GDPD3, GFOD2, GFRA3, GID4, GIT1, GLDN, GNB1L, GNL3, GPD1L, GPM6A, GRAP, GRIA1, GRIA4, GRID1, GRID2, GRIK1, GRM3, GRM8, GSC2, GSDME, GSK3B, GSTO1, GSTO2, HACE1, HCN1, HECW1, HIRA, HPF1, HSPA9, HUWE1, HYAL3, HYKK, IGF2, IREB2, ITIH1, ITIH3, ITIH4, KCNB1, KCNG2, KCNQ1, KCNQ5, KCNV1, KDM3B, KDM4A, KLC1, KLF13, KMT2E, KMT5A, KYNU, L1CAM, LAMA4, LAT, LCAT, LETM2, LIN7C, LPAR2, LRP1, LRRK2, LRRN3, LSM1, LUZP2, LZTR1, MADD, MAGI2, MAIP1, MAP1B, MAPT, MARK3, MATN1, MAU2, MAZ, MBP, MCHR1, MED15, MED19, MED8, MEF2C, MET, MGLL, MLH1, MMP16, MPDZ, MPHOSPH9, MRAP2, MRTFB, MSI2, MSL2, MSRA, MTMR7, MUC6, MUCL3, MVP, MYO15A, MYO1A, MYO5A, MYO6, NAB2, NBEA, NCAN, NCBP2, NCK1, NDRG4, NEDD4, NEK1, NEK4, NEMP1, NGEF, NIPAL3, NISCH, NLRC5, NMB, NMUR2, NOS1, NOSIP, NOVA1, NPAS3, NRBF2, NRN1L, NRROS, NSD3, NSUN6, NUTF2, NXPH4, OTOL1, P2RX6, PAGR1, PAK2, PAK6, PBRM1, PBX1, PBX4, PCCB, PCGF6, PDCD11, PDS5B, PHC2, PHF3, PHF7, PI4KA, PIAS2, PIGX, PIGZ, PJA1, PLCB2, PLCH2, PLCL1, PLCL2, PODXL, POLR2L, POLR3H, PPM1M, PPP1R13B, PPP4C, PRDX1, PRDX2, PRORP, PRPF3, PRR12, PRRT2, PSMD6, PSPC1, PTGIS, PTK2B, PTN, PTPRF, PTPRU, PUS7, RAI1, RASAL2, RBKS, RCN3, REEP2, RERE, REXO1, RFTN2, RGS6, RIMS1, RLBP1, RPRD2, RPS19BP1, RRAS, RTN1, RTN4R, RXRG, RYR3, SATB2, SBNO1, SCARF2, SELENOH, SENP5, SEPTIN10, SEPTIN3, SEPTIN5, SEPTIN7, SF3B1, SFXN2, SGSM2, SH2B1, SLC32A1, SLC51A, SMCO1, SMDT1, SMG6, SNAP91, SNORC, SNTB1, SNTB2, SNX19, SPCS1, SPECC1, SPNS1, SRA1, SRPK2, SRR, SRRM4, ST3GAL3, STAB1, STAC3, STAG1, STAT6, STOX2, STX1A, SUGP1, SULF2, SYNJ1, SYT1, SYT6, SZT2, TACR3, TAF13, TAF5, TANC1, TANC2, TAOK2, TBX1, TBX6, TCF20, TCF4, TDRD9, TEK, TEP1, TFRC, THAP7, THOC7, TLE1, TLE3, TLN2, TMCO6, TMTC1, TMX2, TRIM8, TRMT61A, TRPM1, TSR1, TSSK2, TSSK6, TTC14, TUFM, TXNRD2, TYW5, UBXN7, UFD1, UFL1, UNC80, UQCC5, VAMP7, VPS45, VRK2, VSIG2, WASF1, WBP1L, WDR53, WDR55, WDR73, WDR82, XRCC3, YPEL3, YPEL4, ZMAT2, ZNF74

Column: 41525_2022_290_MOESM2_ESM.xlsx-All_data-Unnamed_23
Caption: were associated with schizophrenia by analysis of common, rare, and gene expression variation (Fig. **1**)  Supplementary Data 1
Genes (740): ABCB9, ABLIM1, ACD, ACO2, ACP6, ACTR1A, ACTR5, ACY1, ADAMTSL3, ADCY1, ADD2, ADGRL2, ADIPOR2, AIFM3, AK9, AKAP10, AKAP11, AKAP6, AKAP9, AKT3, ALDH1L2, ALDOA, ALMS1, AMBRA1, ANAPC7, ANK2, ANKK1, ANKRD44, ANKRD63, ANKS1B, ANP32E, AP3B2, APBB3, APH1A, APP, ARFGEF3, ARL3, ARL6IP4, ARPC3, ARVCF, AS3MT, ASPHD1, ATP1B1, ATP2A1, ATP2A2, ATP5F1A, ATP5MJ, ATP5MK, ATP9A, ATPAF2, ATXN2L, ATXN7, BAG4, BAG5, BAIAP2, BCL11B, BCL9, BDH1, BDH2, BNIP3L, BOLL, BORCS7, BRD2, BRINP2, BTBD18, BTG1, C11orf87, C12orf42, C16orf54, C16orf86, C1orf54, C22orf39, C2orf69, C3orf49, C4A, CA14, CA8, CACNA1B, CACNA1C, CACNA1E, CACNA1H, CACNA1I, CACNA1S, CACNA2D1, CACNA2D2, CACNA2D3, CACNA2D4, CACNB2, CACNB4, CALN1, CAMK2A, CAMK2B, CBR3, CCDC39, CCDC90B, CCT7, CD14, CD19, CD46, CDC25C, CDC45, CDH11, CDIP1, CDIPT, CDK2AP1, CDSN, CENPE, CENPM, CENPT, CEP170, CEP19, CHADL, CHD1L, CHRFAM7A, CHRM4, CHRNA3, CHRNA5, CHRNA7, CHRNB4, CHST8, CIART, CILP2, CISD2, CKB, CLASP1, CLCN3, CLDN5, CLP1, CLTCL1, CLU, CNKSR2, CNNM2, CNOT1, CNTN4, COA8, COMT, COP1, COQ10B, CORO7, COXFA4L2, CPEB1, CPNE7, CR1L, CRIPT, CRKL, CSDC2, CSMD1, CTNNA1, CTNND1, CTNND2, CTRL, CUBN, CUL3, CXXC5, CYFIP1, CYFIP2, CYP17A1, CYP26B1, CYP2D6, DCLK3, DDHD2, DDX28, DGCR2, DGCR6L, DGCR8, DGKI, DGKZ, DHX35, DLG1, DLG2, DLGAP1, DLGAP2, DMD, DMTF1, DNAJA3, DNAJC19, DND1, DOC2A, DOCK3, DPEP2, DPEP3, DPH1, DPP4, DPYD, DRC3, DRD2, DRG2, DTNB, DUS2, DVL1, DYNLT2B, ECM1, EDC4, EFHD1, EGR1, EHHADH, ELAPOR2, ELOVL7, EMB, EMX1, ENDOG, ENKD1, EP300, EPHX2, EPS8, ERCC4, ERCC8, ERGIC3, ERI1, ESAM, ESR1, ESRP2, ESS2, ETF1, EYS, F2R, FAM53C, FAN1, FANCL, FBXL15, FBXO45, FCER1A, FES, FGFR2, FIMP1, FLRT2, FMO5, FOXN2, FOXO3, FRY, FTCDNL1, FURIN, FUT9, FXR1, FYN, GABBR2, GABRB3, GALNT10, GAPDH, GATAD2A, GDPD3, GFOD2, GFRA3, GID4, GIGYF2, GIT1, GJA5, GJA8, GLDN, GLT8D1, GLUD1, GLYCTK, GNB1L, GNB2, GNL3, GOLGA6L4, GOT2, GPD1L, GPHRB, GPM6A, GRAMD1B, GRAP, GRIA1, GRIA4, GRID1, GRID2, GRIK1, GRIN1, GRIN2A, GRIN2B, GRM3, GRM8, GSC2, GSDME, GSK3B, GSTO1, GSTO2, GTF2H4, HACE1, HAPLN4, HCN1, HECTD4, HECW1, HIRA, HIRIP3, HIVEP2, HLA-DMB, HOMER2, HPF1, HSPA8, HSPA9, HSPD1, HSPE1, HTR2B, HUWE1, HYAL3, HYKK, IGF2, IGSF22, IGSF9B, IK, IMMP2L, INA, INO80E, IQSEC2, IREB2, ITIH1, ITIH3, ITIH4, JARID2, JMJD1C, KCNB1, KCNG2, KCNJ13, KCNQ1, KCNQ5, KCNV1, KCTD13, KDM3B, KDM4A, KIAA1549L, KIF18A, KLC1, KLF13, KLHL22, KMT2E, KMT5A, KYNU, L1CAM, L3MBTL2, LAMA4, LAT, LCAT, LETM2, LIN28B, LIN7C, LPAR2, LRP1, LRRFIP2, LRRIQ3, LRRK2, LRRN3, LSM1, LUZP2, LZTR1, MAD1L1, MADD, MAGI2, MAIP1, MAN2A1, MAN2A2, MAP1B, MAP7D1, MAPK1, MAPK3, MAPT, MARK3, MARS2, MATN1, MAU2, MAZ, MBP, MCHR1, MDK, ME1, MED15, MED19, MED8, MEF2C, MELTF, MET, MGLL, MLH1, MMP16, MPDZ, MPHOSPH9, MRAP2, MRPL40, MRPS21, MRTFB, MSANTD2, MSI2, MSL2, MSRA, MTHFR, MTMR10, MTMR7, MTRFR, MUC6, MUCL3, MUSTN1, MVP, MYCBP2, MYO15A, MYO1A, MYO5A, MYO6, NAB2, NAGA, NBEA, NBPF10, NBPF11, NCAN, NCBP2, NCK1, NDRG4, NDUFA13, NDUFA2, NDUFA6, NDUFAF2, NEDD4, NEDD4L, NEK1, NEK4, NEMP1, NFATC2IP, NFATC3, NGEF, NIPAL3, NISCH, NLGN4X, NLRC5, NMB, NME5, NMNAT2, NMRAL1, NMUR2, NOS1, NOSIP, NOVA1, NPAS3, NRBF2, NRGN, NRN1L, NRROS, NSD3, NSUN6, NT5C2, NT5DC2, NUTF2, NXPH4, OGFOD2, OTOL1, OTUD7A, OTUD7B, P2RX6, PAGR1, PAK2, PAK6, PARD6A, PBRM1, PBX1, PBX4, PCCB, PCDHA1, PCDHA10, PCDHA13, PCDHA2, PCDHA3, PCDHA4, PCDHA5, PCDHA7, PCDHA8, PCDHAC2, PCDHB3, PCGF6, PCNX1, PCYT1A, PDCD11, PDGFRA, PDS5B, PHC2, PHETA2, PHF21A, PHF3, PHF7, PI4KA, PIAS2, PIGX, PIGZ, PIK3C2B, PITPNM2, PJA1, PLA2G15, PLCB2, PLCH2, PLCL1, PLCL2, PLEKHO1, PLXNA4, PODXL, POLG, POLL, POLR3H, PPM1M, PPP1R13B, PPP1R16B, PPP1R3A, PPP2R2A, PPP2R3A, PPP2R3C, PPP4C, PRDX1, PRDX2, PRKAB2, PRKD1, PRMT7, PRORP, PRPF3, PRR12, PRRG2, PRRT2, PSKH1, PSMA4, PSMB10, PSMD6, PSPC1, PTGIS, PTK2B, PTN, PTP4A1, PTPRF, PTPRU, PUS7, QPRT, R3HDM2, RAB22A, RABEP2, RAI1, RALGAPB, RANBP1, RANBP10, RANGAP1, RAPGEF2, RASAL2, RASSF1, RBKS, RCN3, REEP2, RERE, REXO1, RFTN2, RGS6, RILPL2, RIMBP3, RIMS1, RLBP1, RNASEH2C, RNF112, RNF168, RPH3A, RPRD2, RPS19BP1, RRAS, RTL10, RTN1, RTN4R, RXRG, RYR3, SAMTOR, SATB2, SBNO1, SCAF1, SCARF2, SDCCAG8, SELENOH, SEMA3E, SEMA4C, SENP5, SEPTIN10, SEPTIN3, SEPTIN5, SEPTIN7, SERPIND1, SERPING1, SEZ6L2, SF3B1, SFMBT1, SFXN2, SGSM2, SH2B1, SHANK1, SHANK2, SHISA8, SHKBP1, SHMT2, SIPA1L1, SLC12A4, SLC22A11, SLC22A5, SLC25A1, SLC25A3, SLC32A1, SLC35G2, SLC38A7, SLC39A8, SLC45A1, SLC4A10, SLC51A, SLC7A4, SLC7A6, SLC7A6OS, SLC9B1, SMCO1, SMDT1, SMG6, SNAP23, SNAP29, SNAP91, SNORC, SNTB1, SNTB2, SNX19, SPA17, SPATA2L, SPATA31D1, SPATS2L, SPCS1, SPECC1, SPN, SPNS1, SRA1, SREBF1, SREBF2, SRGAP3, SRPK2, SRR, SRRM4, ST3GAL3, ST8SIA3, STAB1, STAC3, STAG1, STAT6, STIMATE, STOX2, STX1A, STXBP1, SUCLA2, SUGP1, SULF2, SYNGAP1, SYNJ1, SYT1, SYT6, SZT2, TAC3, TACR3, TAF13, TAF5, TANC1, TANC2, TANGO2, TAOK2, TBC1D5, TBX1, TBX6, TCF20, TCF4, TDRD9, TEK, TEP1, TFRC, THAP11, THAP7, THOC7, TLCD3B, TLE1, TLE3, TLN2, TM4SF19, TM6SF2, TMCO6, TMEM219, TMEM81, TMTC1, TMX2, TNFRSF13C, TOM1L2, TRANK1, TRIM8, TRMT2A, TRMT61A, TRPM1, TSNARE1, TSNAXIP1, TSR1, TSSK2, TSSK6, TTC14, TUFM, TXNRD2, TYR, TYW5, UBXN7, UFD1, UFL1, UNC80, UQCC5, UTRN, VAMP7, VARS2, VPS13C, VPS37A, VPS45, VRK2, VSIG2, WASF1, WBP1L, WBP2NL, WDR53, WDR55, WDR73, WDR82, XPNPEP3, XRCC3, YPEL3, YPEL4, YWHAE, YWHAZ, ZC3H12B, ZC3H7B, ZDHHC19, ZDHHC2, ZDHHC5, ZDHHC8, ZFYVE21, ZKSCAN3, ZMAT2, ZNF408, ZNF536, ZNF600, ZNF74, ZNF804A, ZNF860, ZSCAN2, ZSCAN23, ZSCAN26, ZSCAN31, ZSWIM6
